Source: Rummagene, which extracts columns of genes from supplementary tables. Genes are given as human symbols even where the study used another organism, and not in the table's order.

Genes (10): ERICH1 FAM20A FKBP14 HSPB1 IFT52 PSMA3 PYGB RAB21 SEMA3C ZDHHC2
Column: Table_1.xlsx-Supplementary_Table_1-ENSEMBL_GENE_ID
Caption: intermediate risk tertiles, but this cohort was devoid of high risk mutations for evaluation (**Supplementary Table 4**)  Distribution of the different driver mutations in the TARGET AML cohort according to the risk tertile assigned by Stellae-123  Click here for additional data file

Genes (10): CD2 DHCR24 EFCC1 KLRB1 LOX NPRL2 PHF3 SOCS2 UBE2B ZNF706
Column: Table_1.xlsx-Supplementary_Table_1-Unnamed_1

Genes (10): AP3B1 CCR7 COX7C CPM CYP2E1 ENPP2 FAM124B KBTBD4 POGLUT2 PRXL2A
Column: Table_1.xlsx-Supplementary_Table_1-Unnamed_2

Genes (10): CD109 CDC42SE2 DOCK1 F2RL1 FAM171B FGD5 HMGA2 MEPCE SAR1B UBALD1
Column: Table_1.xlsx-Supplementary_Table_1-Unnamed_3

Genes (9): CD3D DDIT4 FZD6 HTRA3 LRATD2 NSA2 SH3PXD2B SLITRK5 UQCRH
Column: Table_1.xlsx-Supplementary_Table_1-Unnamed_4

Genes (8): CD247 CIBAR1 CTC1 FAM133A HBM SPOCK3 TMEM220 TOMM7
Column: Table_1.xlsx-Supplementary_Table_1-Unnamed_5

Genes (6): AP4M1 EMP2 FAM24B SHANK3 ZNF883 ZNG1F
Column: Table_1.xlsx-Supplementary_Table_1-Unnamed_6

Genes (17): ASXL1 CEBPA DNMT3A EZH2 FLT3 IDH1 IDH2 NPM1 RUNX1 SF3A1 SF3B1 SRSF2 TET2 TP53 U2AF1 U2AF2 ZRSR2
Column: Table_1.xlsx-Supplementary_Table_2-Unnamed_0

Genes (16): ASXL1 CEBPA DNMT3A EZH2 IDH1 IDH2 NPM1 RUNX1 SF3A1 SF3B1 SRSF2 TET2 TP53 U2AF1 U2AF2 ZRSR2
Column: Table_1.xlsx-Supplementary_Table_3-Unnamed_0

Genes (11): ASXL1 CEBPA EZH2 IDH1 IDH2 KIT NPM1 RUNX1 TET2 TP53 U2AF1
Column: Table_1.xlsx-Supplementary_Table_4-Unnamed_0

Paper: PMC9428690
